Gene lists read by software from the paper's tables and supplementary files (Rummagene). Names were converted to human gene symbols, whatever the organism studied; row order is not kept.

Genes (22): EIF4G1 SF3B1 PCID2 SF3A1 NXT1 DDX39A NUP54 ALYREF NCBP2 NUP62 NXF1 SNRPD1 NAA38 DDX19B LSM4 THOC1 EIF4E SRSF1 NUP153 U2AF2 THOC2 THOC3
Column: supp_140.6.1312_DEV087833.pdf-7-Mammalian
Caption: Supplementary Material

Paper: PMC3585663
